Source: Rummagene, which extracts columns of genes from supplementary tables. Genes are given as human symbols even where the study used another organism, and not in the table's order.

Genes (5): GAPDH, LTB, INHBA, SPHK1, PDE3B
Column: 432_2022_4445_MOESM1_ESM.pdf-1-Gene
Caption: Supplementary file1 (PDF 4790 KB)

Genes (62): RREB1, CEP70, PROC, SHMT1, NADK, MGMT, PER2, TDRD1, ADAMTS20, ADI1, MOGAT1, AMPD2, RMND5A, NAT2, LARP1B, ALS2, SRRM1, SRA1, CDO1, HOXA3, ELK4, TMEM176B, SLC39A14, TPD52L1, ACSL1, SFXN1, C5orf58, ERRFI1, GLUD1, LIMS2, DCAF4L2, EPHX2, BCL6, CCDC90B, POR, EHHADH, ADCK5, EFHD1, TOLLIP, SMARCD2, SLC30A1, MMACHC, UPB1, TTPA, RDX, RAD54L2, UGP2, HADH, GPT, SLC38A3, TTC36, SEPHS2, FOXN3, FXYD1, PGM1, ZC3HC1, HPS4, INHBA, SETD3, RNF144B, DLC1, CD14
Column: 432_2022_4445_MOESM1_ESM.pdf-2-Unnamed_3
Caption: Supplementary file1 (PDF 4790 KB)

Genes (77): TPM1, TMEM169, IKZF5, CEP70, TIGD2, RARA, EPHX2, CLU, SLC2A2, ECHDC2, PON3, HADH, INSL6, TP53INP1, PER2, PROC, IRS1, NSMCE1, ELK4, CPEB4, ATL2, TOLLIP, SCRN2, RREB1, SMAD3, EHHADH, HIBADH, SCTR, BMI1, BLCAP, SHMT1, NUDT6, NR1D2, GLUL, TBC1D16, SEPHS2, SFXN5, GNG7, CDO1, RNF215, SEMA4G, ERRFI1, THPO, TMEM139, SPESP1, NEDD4L, LIMS2, SLC25A30, NEK3, IQSEC1, DCAF4L2, INHBC, SKIC2, CHRD, ZKSCAN1, SH3BP4, NKIRAS1, RABEPK, FOXN3, FAM169A, RNF170, ZBTB16, LIME1, MBTD1, TRIM2, ARK2C, RFC1, ASPSCR1, LRRC8D, STEAP3, BHMT2, CHID1, EIF6, SLCO6A1, ACSL1, SLC27A5, HOXA3
Column: 432_2022_4445_MOESM1_ESM.pdf-3-HOXA3
Caption: Supplementary file1 (PDF 4790 KB)

Genes (79): GBE1, CYP27A1, AIMP2, MINPP1, DDX43, CHID1, RWDD3, MGAT4B, NCOA4, TRIM26, VASN, CMBL, SHROOM1, SLC37A4, NEK3, CBLC, NSUN5, ESD, TOB1, GLTPD2, CDIN1, NODAL, ACSL1, GNG7, ZNF695, CIDEB, UPB1, RER1, KLC4, TTC36, ZCCHC9, CDC50B, ASPSCR1, NUDT5, MYO18A, TOLLIP, RPS6KL1, IFNGR1, FBXL4, C5orf58, CLEC16A, CYP7B1, AVPI1, LIMS2, GPRC5C, MPST, TOMM20L, CDC42EP4, SLCO6A1, TF, CRLS1, NPR2, SLC2A2, LEPR, OCLN, HMGCS1, BLCAP, SRPK1, MRPL2, DCAF4L2, SOD1, GLYCTK, RNF14, CD46, OXNAD1, PON3, LRRC2, FAM20A, LTB4R2, GPT2, MMACHC, GATM, TMEM120A, SMAD3, IPO5, SLC19A1, ETNK2, CHDH, GLI4
Column: 432_2022_4445_MOESM1_ESM.pdf-4-ATL2
Caption: Supplementary file1 (PDF 4790 KB)

Genes (84): TDRD1, UQCC4, ABHD14B, SLC5A6, SPON2, DHRS4, SLC6A1, LIME1, VASN, TLK1, LPIN3, SLC35C1, DIO1, PEX10, GNB1L, FGFR2, NEK3, LPGAT1, PKIG, BKGD, ORMDL3, ADAMTSL4, LYRM1, SLC38A10, FDPS, PUF60, H1-1, SEC14L4, PTGR1, F7, TLE6, MCFD2, EXTL3, NHP2, SLC20A2, URGCP, LIMD1, ARFIP2, RAMP1, TOM1L1, THPO, TRAM1, DNALI1, RPH3AL, TSSK6, OAT, HNF1A, MARVELD2, HLCS, DCUN1D3, DCAF4L2, AMN, SOD1, HMGCS1, DND1, VARS2, TAF4, SLC26A1, TMEM222, HAGH, IQSEC1, PDE3B, KASH5, GALR3, QDPR, CYP1A1, SDF2, PIGH, ASS1, NKIRAS1, ARHGAP19, SLC35D2, KLF15, SCAMP3, MPST, CYP11A1, ELMO3, ZNF727, SUPT6H, ABHD14A, CDC50B, GLS2, SACK1H, PDE11A
Column: 432_2022_4445_MOESM1_ESM.pdf-12-BHMT2
Caption: Supplementary file1 (PDF 4790 KB)

Genes (76): TMEM74, IRS1, GALR3, UPB1, SLC19A1, SOHLH2, GPX1, FGFR2, FBXO17, PAQR9, TNFSF11, SSB, GLT8D1, YPEL1, RPL10L, ZC3H3, EIF2B1, ANXA4, SLC44A2, AQP11, TMEM176A, COL18A1, ZNF629, RAB4A, ADRA1A, ITGA6, NFYC, L3MBTL4, INSL6, CD81, ZIC4, DHRS11, SLC20A2, MICAL2, NOL3, PLXNB1, SLC2A9, TRIM26, DUS1L, NHERF2, NCOA4, IGFBP4, GPT2, UBE4B, ZNF595, PCK2, ROCK2, EPM2AIP1, OCIAD2, NEU4, TOM1L1, NINJ2, LRRC61, TMEM176B, MAB21L2, DTL, SFXN5, CGN, APOE, GAS2, ACADL, LIMD1, LUC7L3, H1-0, LGALS8, MAMDC4, SLC39A7, ERBB2, EFR3A, SEC14L4, TCEA2, BDH1, FN3KRP, PHAX, PIGM, GNAZ
Column: 432_2022_4445_MOESM1_ESM.pdf-14-NFE2L2
Caption: Supplementary file1 (PDF 4790 KB)

Genes (81): TMEM63B, TIMCC, TMEM176A, MRPL14, CFL2, PLD6, FNDC4, NFIX, NEK3, ZNF844, NLRP14, SFXN5, RSAD1, TSC2, RHOC, PPP1R10, BLCAP, HNF1A, KIFC2, OPN3, CLEC16A, ABCC6, DPYS, ONECUT2, NTAN1, TMEM120B, DACT2, IL20RA, CRIPTO, RNF144B, SLC15A1, ARK2C, MGAT4B, CCDC97, NEDD4L, CRAT, B4GALT2, SH3BP5, GATA4, ZNF214, UTP23, LDHD, ALDH3A1, CCDC106, RNF208, USP21, FAAH, ZFTRAF1, GCKR, PTGR1, ERF, MARVELD2, TSPAN4, ACTR3B, SSTR5, CPLX2, TMEM176B, ZNF445, PLEKHG6, PAPSS2, ZNF595, ZNHIT2, ACSL6, SLC7A2, TMEM120A, GNB1L, ATP2B2, SEPHS2, ADRA1A, PTGFR, VSIG10L, DIO1, CLDN4, CD7, SLC17A9, COL18A1, ERBB2, RAB4A, ACSS3, SALL1, RPS6KC1
Column: 432_2022_4445_MOESM1_ESM.pdf-20-ERBB2
Caption: Supplementary file1 (PDF 4790 KB)

Genes (59): SIX4, GRAMD1A, DDAH2, TMEM106A, FRAS1, LMTK1, FBLIM1, CHD3, TRAF5, S1PR4, IGF2, FSCN1, B3GALT4, CMTM3, ZNF710, HIC1, MYADM, NRSN2, LYPD1, ZNF532, ADPRH, FXYD5, IGF2BP1, ACSS1, MPP2, ZNF385A, TACC1, BLVRA, SECTM1, TAF1B, SNN, TET1, PYCARD, TUBA4A, CCDC102A, CYBA, RELL2, BCL6B, TSPAN15, MAP4K1, MTHFD1L, AMIGO2, CD38, LGALS3, SH3YL1, PMP22, PLEKHG2, RAB3D, PNMA1, TMEM125, PLEKHO1, SMAD2, CDCA7, PROCR, BBC3, SLC16A3, BMP2, TLE3, ANXA2
Column: 432_2022_4445_MOESM1_ESM.pdf-23-NRSN2
Caption: Supplementary file1 (PDF 4790 KB)

Genes (65): FUT1, DBNDD2, ADAM19, B3GALT4, PDCD1, RAB3D, EML1, PIK3R5, CYBA, LDHB, TRIM65, ZNF532, PTPRS, SECTM1, MTHFD2, SIRAL2, MTHFD1L, TMEM106A, GPSM3, C14orf93, FUZ, ARPC1B, IGF2, FRAS1, PNMA1, APBB1, PYCARD, EID3, PLEKHO1, NEURL3, STK32C, TLN1, NFKBID, TMEM163, FSCN1, CALHM2, PLXND1, HIVEP3, BBC3, PPM1M, LPAR2, RND2, TUBA4A, ZIC5, RGS9BP, AMIGO2, SUB1, SIRPA, PROCR, BCL9L, SLC1A5, TET1, MYADM, CPAMD8, ANXA2, ACSS1, PLEKHG6, NQO1, KCNQ4, PRKAR1B, ZFAT, VMO1, ZDHHC21, LRRC4, ANKRD27
Column: 432_2022_4445_MOESM1_ESM.pdf-24-NFATC4
Caption: Supplementary file1 (PDF 4790 KB)

Genes (75): NRSN2, EID3, TMEM163, ZNF385A, LDHB, PAFAH1B3, RAB3D, ARHGEF2, OTUB1, TNFSF9, EEIG2, ADAM19, CD38, RND2, TET1, TIMP2, DDAH2, LGALS3, GFI1, KCNQ4, HSPA2, DYNLT5, GPX7, PDGFRL, CA13, MED10, ENO1, TUBA4A, ZC3H4, NQO1, VMO1, PTPRS, B3GALT4, SIX4, DCLRE1C, LRP8, C6orf132, TPST1, SLC37A2, BLMH, TPM2, PLCB1, NIN, B2M, SPINT2, IFNGR2, CD58, PLEKHH2, GNAZ, FRAS1, GPSM3, SLC12A7, PNMA1, BST1, PITX1, NFKBID, NLRC5, MED15, IGF2, RBM38, PTK7, RHOG, DENND2D, TMEM106A, SMPD3, HMGA1, RASL12, MADD, IGF2BP1, PPM1M, LRRC4, ZC3H12A, TAP1, DKK3, DYDC1
Column: 432_2022_4445_MOESM1_ESM.pdf-25-NAPG
Caption: Supplementary file1 (PDF 4790 KB)

Genes (73): MARVELD1, GPSM3, PSMB8, TXNRD1, HIF3A, EPHX3, BBC3, GNG12, RNF166, HNRNPC, GFRA3, SPN, AFAP1, MACROH2A1, STAT5A, FRZB, B3GALT4, TNK2, STAMBPL1, LPIN1, IFITM1, NINL, RFTN1, S1PR4, BST1, CNTROB, ATP2B4, REC8, CCNJ, DYDC1, PPP1R14A, LOX, RAB3D, OTUB1, CD38, APBB1, RBM38, LDHB, STMN3, S100A13, AMPD3, ADCY3, FOXP4, LDLRAD3, BTBD19, IGF2, NME6, STAT1, MX1, CGREF1, FERMT3, CDKL2, EID3, RUNDC3A, ATRNL1, LRRC4, PRELID2, ARID5A, SMAD2, DENND2D, ABCC1, DCHS1, TNFAIP8, CHST12, LPXN, DCDC2, EPCAM, AZIN1, SLC16A5, FBXL19, CYBA, RNF144A, MYADM
Column: 432_2022_4445_MOESM1_ESM.pdf-28-F2R
Caption: Supplementary file1 (PDF 4790 KB)

Genes (73): FBXL19, S1PR4, BMP8A, CKAP4, ST3GAL4, C6orf132, SECTM1, TBC1D10C, MBOAT2, REC8, FGF11, G6PC3, B3GALT4, PYCARD, OVOL1, ARHGEF17, IGF2, PSMB8, NAPG, FKBP1B, BST1, STAT5A, HMGA1, NEFM, DENND3, ZNF549, SMAD2, CASP2, ABCG1, DENND2D, APBB1, PARP15, KLHL30, SPMIP4, CASP7, PLEKHO1, IRF1, RNF135, EID3, ZNF35, ANKRD13D, SPN, VOPP1, CEP135, ISYNA1, SLC16A3, KAZALD1, PRDM11, PLTP, GFI1, PIP4K2A, DYDC1, PLAGL1, AFAP1, BICD1, ACP5, FRAS1, TNFAIP8, TMEM25, HSPA2, SPINT2, FERMT3, RNF166, DKK3, RCN3, DYNLT5, TRAF1, CCL25, CCNJ, NINL, CDKL2, SYNGAP1, RAB4B
Column: 432_2022_4445_MOESM1_ESM.pdf-29-CYBA
Caption: Supplementary file1 (PDF 4790 KB)

Genes (68): CLDN6, ZNF385A, CSNK1E, SHC3, SLC16A3, WARS1, RNF135, PARP15, CDC42BPG, SECTM1, SEMA7A, B3GALT4, FBLIM1, SERPINB9, CYBA, DHDH, ACP5, TNFAIP8, LDHB, GFRA3, HOXA11, FERMT3, SLC1A5, DYDC1, SH3BGRL3, LCK, RBP1, CNTROB, BCL9L, PTK7, NFE2L3, CLCF1, ST14, ZFP28, DOK1, TIE1, JUP, ST8SIA3, SYNGAP1, MFAP2, EID3, PDGFB, ASRGL1, FGF11, REC8, MTA2, EZR, CDC25B, IGF2, SNPH, MARCKSL1, CCT7, SLC16A5, MTHFR, RASL11B, PTPRCAP, LIMK1, NT5E, DLG4, ADAM19, SIRAL2, P2RY11, SPINT2, CLIP3, S1PR4, TMEM168, NSMAF, TRIM65
Column: 432_2022_4445_MOESM1_ESM.pdf-30-LDHB
Caption: Supplementary file1 (PDF 4790 KB)

Genes (81): SLC16A3, DCLRE1C, GPRC5B, GBGT1, SIPA1L3, HES4, CDR2L, LASP1, ZNF101, PRKCH, SLC1A5, IGF2, VWA1, SLC15A3, LARP6, TBC1D10C, CYBRD1, PPM1K, PIK3R5, FAM110A, NIN, COLEC11, PLEKHO1, IGF2BP3, DZIP1L, PLEKHH2, TNFAIP8, OTUB1, CD38, MTHFD2, NT5E, STOX1, SLC38A1, HOXC6, DNAAF11, MYADM, GNG4, MARVELD1, PAQR8, LDHB, AP1G2, OSBPL10, DKK3, CCND2, TMIGD2, TTC39A, ZNF763, ISYNA1, ZNF530, SIX4, SOX4, FERMT3, NR2F2, EID3, BCL9L, ATIC, PPM1M, PSMB8, HYLS1, CYBA, MAN1B1, USP44, SH3BGRL3, CSK, GCNT1, AFAP1, SLC16A5, CSNK1E, TMEM204, HOXA11, PHTF2, CCNI2, CORO2B, LRRC10B, B3GALT4, IFNGR2, RBM38, SLC13A5, FBLIM1, PYCR1, TET1
Column: 432_2022_4445_MOESM1_ESM.pdf-31-AKR1B1
Caption: Supplementary file1 (PDF 4790 KB)

Genes (79): TMEM39B, USP44, PGAM2, DNAJB6, RNF166, SNPH, ZC3HAV1L, FGF11, CLDN3, RAB34, PTPRCAP, CLDN6, HECTD2, LRRC1, ADAM32, SH3BP1, DKK3, ISYNA1, MBOAT2, CHST10, RASSF10, TUBG2, IFNGR2, SH3YL1, SHCBP1, STAT5A, CAMKK1, BCL9L, RCAN3, TWSG1, ACSS1, PLCB1, RTN3, CLIC1, CDCA7, SPINT2, SSBP2, TYRO3, RABEP2, FBLIM1, PPP1R14A, PDGFB, S100A13, ZNF35, NEFM, PATZ1, INPP5D, DBF4B, GRK6, TRAF1, PARVA, CCDC112, SPOCK2, SF3B5, SIRAL2, SLC16A5, SUSD1, IGF2, LTC4S, CHMP4A, DDR1, CYBA, MTA3, CALHM2, CCND3, SFXN3, KAZALD1, CHST12, KIAA1755, TCTN2, DHDH, RASSF1, LY6G5C, RCN3, RASL12, RASIP1, ATRNL1, TMEM204, LDHB
Column: 432_2022_4445_MOESM1_ESM.pdf-33-RASSF1
Caption: Supplementary file1 (PDF 4790 KB)

Genes (84): ST8SIA3, PRKAR1B, RDM1, AP3M2, CTBP2, PODN, SLC9D1, BMF, L3MBTL3, VANGL2, TP53I13, PDGFB, CLDN3, BCL9L, TMEM181, SEZ6L2, SEPTIN9, FGF11, CD164L2, C1orf35, RAB31, DENND2D, NQO1, MAL2, GFRA3, DDR1, CKB, RIPK3, UBA3, DUOX1, TAP1, LYPD1, ATP2B4, CLDN5, STAMBPL1, EID3, CPNE7, S1PR2, DUOXA1, LYL1, ASPHD1, CHST3, VWA1, SYNGAP1, MARVELD1, DCUN1D2, PDLIM2, RNF166, IGF2, GSTM1, FGF2, PHGDH, LRAT, PARP15, MADD, ZDBF2, FSTL1, PLEKHA2, PYCARD, TBX15, TBC1D10C, USP44, REC8, PIK3R5, CNTFR, DNAAF9, GJC1, ADCY3, SLC16A5, NFE2L3, CYBRD1, LPIN1, TRIM65, TYRO3, CLDN10, TRANK1, SMPD3, LRFN4, INPP5D, B3GALT4, PTPRCAP, IGF2BP3, ARHGEF2, NLRC5
Column: 432_2022_4445_MOESM1_ESM.pdf-34-HECTD2
Caption: Supplementary file1 (PDF 4790 KB)

Genes (74): ABCC1, RIPK3, CD38, HSF5, SLC7A5, IMPDH1, SPINT2, MAP9, B3GALT4, PYCARD, GNPDA2, CLIC1, TNFRSF25, DDR1, GFI1, TACSTD2, CDC42SE1, AMIGO2, ZNF93, PYCR1, MACROH2A1, IGF2, CLSTN1, BMP8B, SLC16A5, SYNGAP1, SPI1, TMEM204, DHDH, HOXA13, PLAGL1, TRIM65, UCP2, ACP5, DOK1, NEURL3, TMEM51, DNAAF9, HOXD1, MRGPRF, HSPA2, PTPRCAP, ARHGEF1, PSMB8, EZR, CDK2AP1, KRABD3, NETO2, PFN4, RAB3D, S1PR4, TBX2, DENND2D, SCMH1, CHD3, CCDC88C, PPP1R13L, VOPP1, CD40, SYT12, OPRL1, MARVELD1, MLLT11, PHF19, SPOCK2, ZNF763, NAP1L4, NCKAP5L, FCHSD1, NT5E, GPR160, RGS19, PLOD1, SFN
Column: 432_2022_4445_MOESM1_ESM.pdf-35-SEPT9
Caption: Supplementary file1 (PDF 4790 KB)

Genes (74): DHDH, PTPRCAP, LRFN4, TMEM204, PDE4A, NEFM, SCRN1, LAG3, C3orf52, S100A13, SMTN, CSNK1E, CDCA4, PIK3IP1, CFD, FES, CDS1, PLTP, LCK, MAP4K1, BST1, HMGA1, NXNL2, UCP2, CKLF, SPN, IGF2BP3, ACP5, HSD17B14, PARVA, DCDC2, RNF44, RASSF1, CHLSN, CA13, LDHB, FURIN, ADA, KLC3, WDR1, PAQR8, IGF2, FKBP1B, MARCKSL1, RAVER2, TMC6, RECK, P4HA3, SEPTIN9, GFI1, TAGLN2, RAB38, REC8, ZFYVE28, PLEKHA2, DLX6, VANGL2, SLC16A5, ABCB9, DYDC1, ATG16L2, TRIM11, GPR150, DGKA, CCNJ, CORO7, ZNF445, EEF1E1, LRRC4, LTC4S, G6PC3, MYO10, ZDHHC13, GRAMD1A
Column: 432_2022_4445_MOESM1_ESM.pdf-36-GCOM1
Caption: Supplementary file1 (PDF 4790 KB)

Genes (79): NCKAP5L, MAP6, C19orf47, IGF2, MRGPRF, ADISSP, ZFYVE28, ABCC1, PDE4A, SPHK1, EFNB2, ZIC2, ITPR3, TSPYL5, PODN, BICD1, TBC1D10C, RIPK3, HPS4, ALOX5, LDAF1, WNK2, GCK, GPD2, PLAGL1, RASAL1, CD160, RBM22, RPL13A, ZNF829, OPRL1, CLGN, KLHL25, RNFT2, CHLSN, MACIR, INPP5D, FGF11, CCDC112, SUSD1, LRFN4, ANKRD34A, REC8, RBL1, PLXND1, TNFAIP8, CD63, L1TD1, FES, ZNF763, SEPTIN9, ZNF568, B3GNT5, JRKL, LTC4S, BST1, MARCKSL1, MFSD6, DGKA, PKMYT1, KDELR3, UHRF1, NDRG1, SRC, SPRY4, CLIC3, CKM, HK1, TEAD2, TRABD, SPRING1, CELSR1, BTBD19, CD38, ADPRH, AIF1, KLHL30, LRRC8C, NFE2L3
Column: 432_2022_4445_MOESM1_ESM.pdf-37-PHF19
Caption: Supplementary file1 (PDF 4790 KB)

Genes (77): PAM, RFX8, TEAD2, DCDC2, DCTN2, SNPH, BCL6B, TRIM17, BIK, CTBP2, ABCB9, RIPK3, B3GALT4, HEY1, NCK2, USP44, ZNF233, PTPRCAP, PGAM2, NME4, OPN3, TCF19, DUOX1, MBOAT2, LOX, TRAF5, KLHDC7B, RNF135, LAG3, CYS1, SECTM1, B3GNT5, LASP1, CSNK1E, CDC25C, TSPAN14, PLAGL1, DYDC1, EGLN2, ECRG4, TLCD3A, BMP8B, PAG1, FLNC, SGCB, TSPYL5, ENG, PRAM1, PROCR, DUOXA1, PLSCR1, MFSD6, GNB1, PAX6, LYPD6B, NUP210, CD40, WDR1, FAR1, RNF166, AHDC1, BMP8A, TBX2, IGF2, GRHL1, RCAN3, GLB1L2, UCP2, ZNF319, ATP2B4, CABYR, LTB, LCK, UNC45A, MYL9, ITGB2, MAP3K8
Column: 432_2022_4445_MOESM1_ESM.pdf-38-NQO1
Caption: Supplementary file1 (PDF 4790 KB)

Genes (79): GFI1, LARP6, PPP1CC, PDCD1, RGS19, C1orf35, SPHK1, NIN, FJX1, SBNO2, RBM23, MYO9B, THOC6, GAL3ST4, RAI1, DCDC2, EFNB2, LYPD1, ENG, TGFBR1, KIF3C, RPP25, POLR2B, CCNI2, FAM53C, PLEKHN1, CCDC88B, OPRL1, GIMAP1, FHL3, DKK3, GSTP1, B3GALT4, MADD, TSPYL5, DYDC1, TBX15, BMP8B, CLDN23, CDKL2, CLDN6, SIDT1, CEP135, PDLIM2, ISL2, CDK2AP1, BCL9L, KCNS3, RCAN3, TTK, MCOLN3, G6PC3, DQX1, IFITM1, KRTAP5-7, ZNF233, FERMT3, USP44, LAG3, STK17B, SPATS2, HOXD1, RRAD, ATRNL1, IGF2, ARHGEF2, CHST11, TAGLN2, SMPD4, PSMG3, SIX4, RIMKLB, PTPRCAP, ACP5, ZNF555, TET1, PARP15, RALB, DDR1
Column: 432_2022_4445_MOESM1_ESM.pdf-39-FBLL1
Caption: Supplementary file1 (PDF 4790 KB)

Genes (76): PLEKHA2, TNFRSF25, IQCB1, ADAMTS10, ITGB7, PPM1M, MARCKS, MAL2, MYADM, SCRN1, MAEA, ZNF763, CCDC88B, NPHP4, EAF2, LRFN4, PPP2R3A, SEPTIN9, ZNF532, RAB34, GSTA4, SERPINB1, GIMAP1, XPNPEP1, KAZALD1, TCTN2, SLC39A4, CCNJ, NAP1L4, C3orf52, NLRC5, KIFC1, RPL13A, HEYL, RAB42, EPB41L2, KLHL30, SCMH1, TRAF5, ACP5, IRF4, LYL1, LMTK1, ZNF462, HOXA13, TCF19, GPX7, CTBP2, FKBP10, GRHL2, LY6G5C, TTC22, UNC93B1, HOMER3, ZNF233, BCAR1, CD160, ZFYVE28, DNAJC4, SACK1F, TSPYL5, MGAT4A, EIF4E3, RLN2, CCHCR1, CMTM7, CYFIP2, GNG12, MX1, DUSP2, HEY1, TLR5, IGFBP3, CLIC1, B3GALT4, CCND2
Column: 432_2022_4445_MOESM1_ESM.pdf-40-RBM23
Caption: Supplementary file1 (PDF 4790 KB)

Genes (81): LYPLA2, FZD1, CLDN11, ARHGEF17, SLCO3A1, LRRC4, ACP5, CHD3, ANKRD34A, PDLIM4, NUP62, SCARF1, CRISPLD2, PPM1M, GFRA3, NT5DC2, LDAF1, BLVRA, RNF135, B3GNT7, RASSF10, CLIC1, DTD1, PLEKHH2, RAN, ZNF304, NPR3, MRAS, TRAPPC3, RAVER2, B3GALT4, GPSM3, ARHGAP9, CYFIP2, COX7A1, NMRAL1, IL4I1, HPS4, RASL11B, MYO10, SRC, VOPP1, MED22, PODN, ZNF875, F2R, FBLL1, EPHX3, RAB34, SMTN, SEMA6A, SLC12A5, TTYH3, GNG12, SMPD3, NINL, ATP2B4, ZDBF2, FAM110A, DSE, DGKZ, CCDC88B, RFC4, SH3BP5, SPINT1, CORO1A, MTA3, ST3GAL4, TMEM204, MYO6, ARF3, RPL13A, ICAM4, ZNF233, IGF2, SH3YL1, CYTH1, DDR1, EIF4A1, TUBA1C, RAD51C
Column: 432_2022_4445_MOESM1_ESM.pdf-41-ARL4C
Caption: Supplementary file1 (PDF 4790 KB)

Genes (80): HK1, PGAM2, IFITM1, ZNF763, TBX15, DCUN1D2, DLX6, ABCC1, CYP26B1, DBNDD2, TAL1, RPL13A, THOC6, TLR5, ATP8B2, NPM1, ELK3, CCND3, ECHDC1, DIRAS3, ZIK1, IFFO2, KPNA5, MARCKSL1, MORF4L1, FLYWCH2, LYL1, SLC16A3, PAFAH1B3, MCOLN3, PTGR3, NT5DC2, NCDN, EPHX3, PLAGL1, TIPE3, CLIC1, DCLRE1C, IGF2, RNF166, ZNF485, PRSS3, SLC9D1, TMEM125, GNA14, DCAF16, DGKA, CDK2AP1, TRPV4, TMEM200B, STAT5A, ZNF14, NCK2, IMPDH1, LRFN4, DDR1, SH2B2, IGF2BP3, CALM2, B3GALT4, HUNK, ZBTB7A, OPN3, PPP2R3A, PLEKHG6, CCDC137, LRRC4, HSF5, PTPRCAP, DDHD1, BMP8A, ZKSCAN2, PLSCR1, CAPN1, LAYN, AP1G2, FZD8, CD8A, HEY1, ITPRIPL2
Column: 432_2022_4445_MOESM1_ESM.pdf-42-TUB
Caption: Supplementary file1 (PDF 4790 KB)

Genes (74): DGKA, CTTN, TNIP1, ZNF559, PRKCD, L3MBTL3, TRAF5, ABCB9, XKR6, CD37, LRRK1, MDK, RNF135, YWHAZ, TLE3, ZNF75A, TDRKH, ETV7, IGF2, NSUN4, P4HA2, TUBA8, GPX7, COX19, B3GNT7, ZNF93, RSPH6A, TP53BP1, USP44, MADD, RNF212, KLHL30, BTG3, KCNC4, AP1G2, LHFPL2, BLVRA, AGBL3, TNFRSF25, LPIN1, NECAP2, RBPMS, CLDN11, RAB34, UNC119, FOXE1, ITPRIPL1, SLC38A1, C3orf52, TNFSF13, AKR1E2, ST14, LCK, ZNF763, TBC1D22B, CYFIP2, ZNF667, SACK1F, DUSP2, SNX25, PACS2, LTB4R, C1orf159, CTBP2, RELT, TAGLN2, HSF5, MAP3K6, DCDC2, RBM4, LRRC56, TSPYL5, RAB38, TIFA
Column: 432_2022_4445_MOESM1_ESM.pdf-43-GNB4
Caption: Supplementary file1 (PDF 4790 KB)

Paper: PMC10349775
